Paper: PMC8699119
Source: Rummagene, which extracts columns of genes from supplementary tables. Genes are given as human symbols even where the study used another organism, and not in the table's order.

Column: cells-10-03354.nxml--Gene_Symbol
Caption: ClpB: OAT, ASS1, ACADVL, STOM, PRDX3, PC, MUT, ALDH2, PMPCB, UQCRC2, and ACADSB, see **Table 2**  Significant accumulations of the above eleven mitochondrial matrix proteins were consistent between both PRLTS3 fibroblasts and ClpP-null MEFs, and partially consistent with ClpP-null brains (highlighted by gray background), although they are not known as interactors of ClpX or ClpB. All of them show a multimerized quaternary structure, and they partly associate with cofactorsOATASS1ACADVLSTOMPRDX3PCMUTALDH2PMPCBUQCRC2ACADSB
Genes (11): UQCRC2, ASS1, MMUT, PC, OAT, ACADVL, PMPCB, STOM, ALDH2, ACADSB, PRDX3
